Paper: PMC2669785
Gene lists read by software from the paper's tables and supplementary files (Rummagene). Names were converted to human gene symbols, whatever the organism studied; row order is not kept.

Column: v1.xml-Table_1-Gene
Genes (8): FLT1, FGFR1, FGF7, FGF2, FGFR2, FGF9, KDR, GAPDH
